Source: Rummagene, which extracts columns of genes from supplementary tables. Genes are given as human symbols even where the study used another organism, and not in the table's order.

Genes (40): ARNT, ARRB1, BICD1, BLM, CAMK2G, CDC16, CDH5, CEP290, CSNK2A1, DYNC1I1, EPHA4, FBXW11, GAN, GNAI2, GRIA2, GRM1, HDAC5, HDAC6, HDAC7, HIPK2, HNRNPM, HOOK1, HSP90B1, KRT8, LATS2, MAD1L1, MAGI1, MMP10, MYO6, NETO1, NIN, NRG1, PPP3R1, PTPRG, ROBO1, SHANK1, SIRT6, TYK2, VAV1, VDAC1
Column: 41467_2024_50426_MOESM1_ESM.pdf-8-MATN2

Genes (40): ACTN4, ADCY5, AP2S1, BTRC, CAMK2B, CAMK2D, CASK, CCT4, CDC25C, CEP135, CHCHD3, COIL, CSNK2A2, ESR2, FAM20C, GSN, IRS1, KIF13B, LIMA1, MACF1, MCM3, MLH1, MSN, NCOR1, PDPK1, PRKAR2A, RARB, RELA, RTN4, SMARCA4, SP1, SVIL, TBP, TNKS, TPM3, TRPC3, TUBB3, VCP, WWTR1, YES1
Column: 41467_2024_50426_MOESM1_ESM.pdf-8-SMC3

Genes (40): ACTN2, AKAP12, ANK3, BBS7, CDC20, CGN, CTBP1, CTNND1, DISC1, DLC1, DLGAP2, DLGAP3, EZR, FUS, GRIK5, HNRNPF, KCNB1, KCNB2, LEF1, MAGI2, MAML1, MED13, MYH9, NTM, POR, PPARA, PPP3CA, PRKAR1A, PRKD1, PTBP3, PTPRB, PTPRR, RHOA, TAB2, TES, TJP1, TNIK, TP63, TRIM28, VTN
Column: 41467_2024_50426_MOESM1_ESM.pdf-8-UBC

Genes (40): ACTB, APPL1, ATR, ATXN1, CAMK2A, CD2AP, CUL1, ECT2, ELN, EPHA2, ETS1, EXOC1, GNAI3, GRB2, GRIK2, HMGA1, HNRNPD, LMNA, MAP3K5, MED4, MET, NCOA2, NINL, NLGN1, PICK1, PLCG1, PLCG2, PLK1, PPP1CB, PTPRZ1, RPA3, RPS6KA2, SMARCB1, SNX9, SPTAN1, SREBF2, THRB, TLN1, TNKS2, TUBA1B
Column: 41467_2024_50426_MOESM1_ESM.pdf-8-PRKACA

Genes (40): ANK1, ANXA7, AURKA, BCAR1, CALM3, CTNND2, DDX5, DYRK1A, EGLN3, ESRRA, FBN1, FYN, HDAC1, HNRNPU, HOMER1, HSP90AB1, ITSN1, KCNIP4, LRP2, LYN, MAPK9, MYO19, NEDD4, NR2F1, NTRK3, NUDC, PAFAH1B1, PHGDH, PIK3R3, PRKCA, PRKCI, PRKG1, PTK2, RANGAP1, SF1, SH3GL3, SPTBN1, TUBA1C, TUBB, VAV3
Column: 41467_2024_50426_MOESM1_ESM.pdf-8-FOXO1

Genes (40): AFAP1, BIN1, CCT7, CEP170, CPAP, DLG1, DNM1, DOCK1, E2F3, EIF3E, EPB41L3, ERC1, EXOC4, EXOC7, FBN2, FOXJ2, GAB1, GNA13, GNAO1, GRIA1, IFT74, IQGAP1, KAT5, LARP7, NKX2-1, PCM1, PDE4D, PRKDC, PTPRJ, PXN, RBPJ, RNF2, SUMO2, TEAD2, TGFBR2, THRA, TRAF6, TSC2, YBX1, YWHAH
Column: 41467_2024_50426_MOESM1_ESM.pdf-8-BSN

Genes (40): ABI2, ACTA1, ADRB2, AHR, AMPH, ANLN, ATXN2, CACNA1D, CARM1, CHUK, CNTRL, EXOC6, GRM7, IFT54, IKBKB, IMMP2L, ITPR1, KCNA2, KHDRBS2, LSAMP, MAPK10, MAPT, MEF2C, NCOA3, NFATC2, NTRK2, ODF2, PRKCE, PRKCZ, RAD50, RXRG, RYR1, S100A10, SGK1, SMAD1, SMARCC1, SUMO1, TERF1, TRIM25, XRCC6
Column: 41467_2024_50426_MOESM1_ESM.pdf-8-FER

Genes (40): ABI1, AP2M1, BARD1, CDC14A, CDK9, DNM3, ENO1, FAF1, FLNC, GAK, GRB10, GRID2, GRIN2B, HCK, HMGB1, IGFBP5, ITGB5, KIAA0753, KIF20A, MAP3K3, PABPC1, PDGFRA, PPARD, PPP2R2B, PRKACB, PRKAR2B, PTPRK, ROBO2, RPA1, RPA2, RYR2, SIRT1, SMAD3, SQSTM1, STAU1, SYNCRIP, TNK2, TSHR, TTN, UBXN7
Column: 41467_2024_50426_MOESM1_ESM.pdf-8-DCC

Genes (40): ACTA2, ALMS1, AP2B1, CDC5L, CNTN1, CPSF6, CUL3, DAB2, DHX15, DLG2, EXOC2, GRIK4, GRM3, KAT2B, MAPKAP1, MAX, MED23, NCOR2, NEB, NME7, NR2C2, OFD1, OPTN, PHLDB2, PLA2G4A, PPP2R5C, PSEN1, PTPRA, RBBP4, SMARCE1, SNW1, SPICE1, SRPK2, STAT1, TNS1, TOP1, TRIM24, YWHAB, YWHAG, YWHAZ
Column: 41467_2024_50426_MOESM1_ESM.pdf-8-CEP120

Genes (40): ACTN1, AKAP5, AMOT, ANK2, CEP128, CSNK1A1, DAG1, DLG3, DTNBP1, ESR1, FLNA, FOXP1, GJA1, GNA12, GNAQ, HDAC3, HNRNPA1, HTT, ITGB1, KCND2, MEF2A, MTOR, MYO5C, NRXN1, PAK1, PAK2, PIBF1, PLEKHA7, POU2F1, POU6F2, PPM1A, PPM1G, PPP2R1A, RGS7, RNF41, RPS6KA3, SHC1, SMAD2, TANC1, XRCC5
Column: 41467_2024_50426_MOESM1_ESM.pdf-8-EIF4E

Genes (42): ABLIM1, ADAM10, AGO2, ANKRD28, ARHGAP32, ATRX, BBS2, BBS5, BMI1, CEP104, CIITA, DACH1, DCN, FOXA1, FRS3, GAB2, GABRB3, GABRG2, HNRNPA2B1, HSPA6, IFT88, KCND3, LASP1, LIMK1, MNAT1, MORF4L2, NAV1, PKP4, PLD1, PPP2CA, PSMA1, PTPN7, RFX3, RPS3A, SATB1, SCRIB, SENP3, SPOP, STON2, TP53BP1, USH1C, VCL
Column: 41467_2024_50426_MOESM1_ESM.pdf-9-DHX9

Genes (42): AP2A1, APC, CACNA1C, CAPN1, CDH8, CUL7, DAPK1, DPF2, DPF3, DYNLL1, EFNA5, ENAH, FIP1L1, HAX1, ITCH, KIF14, KIF23, KIF2C, LIN7A, LOX, LRWD1, MCM5, MED19, MIB1, MORF4L1, MYH10, NBN, NDEL1, PIK3CG, PKM, PRKAR1B, PSMC5, RAD51, RAPH1, REL, RSU1, SIAH1, STAG1, TUBB2B, VDAC2, WASF1, WDR5
Column: 41467_2024_50426_MOESM1_ESM.pdf-9-TEAD1

Genes (42): ATF7IP, BICD2, CACNA1B, CDC27, CEP350, CEP63, COL4A3, CTNNA3, DCLK1, DHPS, DYNC1I2, EFEMP1, EGFL7, ELMO1, GOPC, GRID1, GTF2B, HAUS3, HMGA2, HSPA2, KAT2A, KCNQ5, KPNB1, KRT18, LNX1, NCOA1, NTRK1, PIP5K1C, RASGRF1, SLIT2, SMARCA2, SYNGAP1, TADA2A, TAF5, TBL1X, TCF7L2, TCHP, TMOD1, TNRC6B, TXN, VAV2, VRK1
Column: 41467_2024_50426_MOESM1_ESM.pdf-9-TFAP2A

Genes (42): ADAM17, AKAP13, ARRB2, CBLB, CDC73, CDH18, CDH23, CIT, CNTROB, CRK, CYLD, DDX1, DMD, EPHA8, FRAS1, GABARAPL2, GRIA4, KLHL22, MFAP5, MYO1C, NEDD8, OCRL, PDLIM7, PIAS2, PIK3CB, PRELP, PRKACG, PRKG2, RAB3A, RBBP5, RBM14, RDX, SCN2B, SIN3A, SMARCA5, SMURF1, SPTBN2, TCF12, TLE1, TNRC6A, TPM1, VAPA
Column: 41467_2024_50426_MOESM1_ESM.pdf-9-NCL

Genes (42): AP1G1, ATF4, BBS1, C2CD3, CALM1, CAMSAP1, CAV3, CDH2, CDH7, CEP152, CNTNAP2, DPYSL2, EXOC6B, GLI3, GNB1, GRB7, GRIN3A, GSK3A, HSPG2, INS, KIFAP3, KLHL13, MED24, MED27, NEK6, NF2, NSF, PCLO, PLB1, PPP2R2A, RAP1A, RBM47, RFC3, RNGTT, SNRNP70, SRPK1, STX1A, STXBP1, TRIM5, UBAP2L, VASP, XPO7
Column: 41467_2024_50426_MOESM1_ESM.pdf-9-PRKCG

Genes (42): AR, BBS4, CANX, CAPZA1, CD81, CIC, COL1A1, CTTN, DLG4, DRD2, EPS15, EXOC3, GABRB2, GNB2, HNRNPDL, IQCB1, ITGB3, LRRK2, LZTS2, MCRS1, MGAT4C, MYO5B, MYO7A, NCF1, NFX1, NUP93, OS9, PRKCD, PUF60, RPRD1B, RPS6KB1, RPTOR, RUNX2, RYR3, SH3GL2, TAF12, TUBB4B, UBE3A, UNC13B, WRAP73, WWOX, YWHAQ
Column: 41467_2024_50426_MOESM1_ESM.pdf-9-WWP2

Genes (42): APOB, ATF2, CBX5, CCDC14, CCND3, CDK8, CEP85, CHD4, ELAVL1, EPAS1, FBLN2, FKBP1A, GABARAP, GNG12, GNG2, GPHN, GRIN1, GRIN2A, HDAC4, ILF3, KCNE1, KCNMA1, KCTD10, KIF11, KIF3A, MATR3, MCC, MYOM2, NFATC1, NUP98, PPP1CC, PSMD2, RAP1B, RIMS1, RSPRY1, SMARCD1, SORBS1, STAT5B, SUGT1, SUPT5H, SYNPO, UBE2L3
Column: 41467_2024_50426_MOESM1_ESM.pdf-9-PIAS1

Genes (42): AGRN, ANKS1B, ANXA1, CACYBP, CAMK1, CDC25B, CFL1, CHD3, CORO1C, DDB1, DDB2, DDX21, DVL2, FKBP1B, FMR1, GIPC1, GRIN2D, HNRNPK, ILF2, MAP2, MAPRE1, MARK4, MTA2, MTUS2, MYCBP2, MYO18A, MYO5A, NEBL, NEK4, NUMB, POC5, PTPRD, RPH3A, RPS6KA5, STK11, SYNE2, SYT1, TARDBP, TRIM27, UBE2I, VAPB, VWCE
Column: 41467_2024_50426_MOESM1_ESM.pdf-9-PDE1A

Genes (42): ADAMTSL1, AKAP6, AMOTL1, BLK, BRD4, CACNB1, CDC37, CEP192, CTBP2, EEA1, ELK1, ERC2, FANCD2, FGFR4, FLNB, FOXC1, GTSE1, HTRA1, KMT2A, LMNB1, LRRC49, LTBP1, MYH1, MYOM1, NCK2, NFE2L2, NFYA, NONO, NR1H3, NRCAM, OCLN, PIP5K1A, PLCB1, RBM39, RCC1, SERPINE1, SNTB1, STUB1, TAB1, TAF1, UBB, WWP1
Column: 41467_2024_50426_MOESM1_ESM.pdf-9-MED17

Genes (42): ACTC1, ASH2L, CACNB3, CALU, CAPZA2, CEP89, EVC2, FHL2, GNA11, GNB5, GNG4, GRIP1, GSK3B, INSR, IRF2, KIF5A, MAD2L2, MED1, MRPS22, MSH3, NDC80, NOS1, NR1H2, NR1H4, OPCML, OPRD1, PPP1R12A, PSEN2, PTGER3, RAC1, RAD18, RAE1, RUVBL1, SMAD4, SMURF2, SOX2, SRSF1, TBC1D31, TCF4, TIAM1, TRDN, UBE2E2
Column: 41467_2024_50426_MOESM1_ESM.pdf-9-TPM2

Genes (42): ACTG1, APBB1, AURKB, BUB1B, CACNB2, CHSY3, CSGALNACT2, FSCN1, FXR1, FXR2, GABRA1, GOLM1, HNRNPC, IGF2BP1, INA, ITPR3, KCNJ4, KIF5B, LTBP4, MAPK7, MAPRE3, MID1, MMP2, NELL1, NR1I3, PARD3, PKP2, PPARGC1B, PRKCB, PRMT1, PRPF40A, SH3KBP1, SMAD9, SNAPIN, TPT1, TRPC6, TSC1, TTC8, UGDH, UGT1A1, UGT1A9, ZW10
Column: 41467_2024_50426_MOESM1_ESM.pdf-10-PDE1C

Genes (42): ARNT2, AUH, CACNA1A, CADPS, CDH12, CRIPT, CSPP1, DCTN2, ERBB3, FAM161A, FANCC, FES, FOXO3, FZR1, GPS2, HERC2, KCNE2, KCNQ1, KCNQ3, LDLR, LRRC4, MAPK8IP1, MSX1, NANOG, NECAP2, NEO1, PDK1, PIH1D1, RAB11A, RAPGEF4, RBMX, RPL4, RYK, SLC25A12, SLC25A5, SRSF5, TGFBI, UGT1A3, UGT1A4, UGT1A6, UVRAG, ZFHX3
Column: 41467_2024_50426_MOESM1_ESM.pdf-10-GRID2IP

Genes (42): ANAPC10, ATP2B2, BAIAP2, BMP1, CAPZB, CDC42, CDC42BPA, CLASP1, CLTCL1, COL5A1, CUL2, DAP3, DPP10, DSP, EXOSC10, FOXE1, HIRA, MAP2K5, MED26, MPDZ, NLGN2, NR4A2, ORC3, PARP2, PFDN1, PGD, PLCE1, PPP2R2C, PYHIN1, RABGAP1, RAD23A, RASAL2, RC3H1, SF3A1, SGCZ, SNRPC, SSBP1, SSRP1, SUV39H1, TPX2, TRAF3, YAP1
Column: 41467_2024_50426_MOESM1_ESM.pdf-10-REPS1

Genes (42): ALB, AP3B1, BBS10, BBS12, CBX1, CNTNAP1, DUSP6, EGLN2, EML1, EPB41, FZD1, HELZ, HLA-B, KCNF1, LONP1, MYO10, NADK, NR1I2, NUFIP1, PALLD, PARD6B, PHLPP1, PLD2, PRPF8, PSMB4, PTPN12, RAPGEF2, RNF31, RXRB, SIRT7, SNX5, SRI, STIL, TCP1, TERF2IP, TFAP2C, TRIM37, TXNRD1, UGT1A10, WFS1, ZC3H15, ZNF423
Column: 41467_2024_50426_MOESM1_ESM.pdf-10-MED16

Genes (42): ACLY, ACVR1, AP2A2, ARHGEF2, BMX, CALD1, CCKBR, EEF1A1, FERMT2, GATAD2B, GRIA3, HDAC8, HNRNPA0, HOOK2, IFI16, ITGAV, KIF1A, KIF1B, LDHA, LMO4, LOXL1, LPP, MYPN, NOTCH2, NUP214, PIAS4, RAB7A, RBL1, RICTOR, RSL1D1, SF3A3, SH3PXD2A, SNRNP200, SUPT3H, SYNE1, TADA1, TAF4, TGFB2, TUBG1, UPF1, WASL, YY1
Column: 41467_2024_50426_MOESM1_ESM.pdf-10-MAP1A

Genes (42): ACTL6A, AHNAK, ANKRD11, ATF1, ATP1A1, BMAL1, CBX3, CEP57, CHRM3, COL13A1, COL4A4, CTNNA2, DST, DYNC1LI2, EXOC8, FBF1, FBLN5, GABBR2, HK1, HOMER2, IKZF3, KDM1A, MARK2, MDC1, NELL2, NR0B2, NRP1, OBSL1, PARVA, PDE4B, PPP2CB, PPP3CB, PRC1, PSMC2, RIPK1, SDHB, SF3B3, SGCG, SH2B3, STX3, TUBA1A, VDAC3
Column: 41467_2024_50426_MOESM1_ESM.pdf-10-ESRRG

Genes (42): ACAN, AP1B1, ATF3, BMPR1A, BUB1, CLU, DBN1, DOCK2, EEF1D, ERCC1, FLOT1, GRIN3B, GRM5, IFT38, KANSL1, KAT6B, MAD2L1, MAP2K6, MUTYH, NEDD9, NFYB, NSMCE2, PARD6A, PCDH15, PLEC, PSPC1, PTPN4, PTPRM, RNF4, SART1, SMARCAD1, SNX2, SPTA1, STAT2, SUPT20H, TJP2, TNC, TRPC4, USF1, USP8, VWA8, ZC3H18
Column: 41467_2024_50426_MOESM1_ESM.pdf-10-AKAP9

Genes (42): ACTR1A, ATAD3A, AVIL, CACNA1S, CAMK4, CCDC6, CCT3, COPB1, COPS2, COPS6, DGKI, EFTUD2, EHD1, EPHB2, GRIK1, IGF2R, KSR1, LIMK2, MAGI3, MGMT, MTUS1, NDE1, NLRP3, PAPSS1, PIK3R2, POLD1, PRKCH, PRPS1, PTPN1, PTPN13, PTPRO, ROCK1, RPGRIP1L, SASS6, SEC23A, SGIP1, SMAD5, SPAG5, SUPT7L, TGFBR1, TLE3, UBR5
Column: 41467_2024_50426_MOESM1_ESM.pdf-10-GOLGA2

Genes (42): ABL2, ATG5, ATXN3, BYSL, CACNA2D1, CCT6A, CDT1, CEP250, COL1A2, COL8A2, CSN1S1, FAF2, FBP2, FEZ1, FZD4, GNG7, GRB14, KCNC1, LAMC1, LRRC4C, LRRC59, MAP2K4, MYBL2, MYBPC1, MYL2, MYLK, NDUFS2, PARVB, PGK1, PRPF3, RBBP7, RNF111, RPS27A, SNAP23, SPRY2, SYBU, TIMP3, TNFAIP3, TRPC1, USP22, WAS, WDR62
Column: 41467_2024_50426_MOESM1_ESM.pdf-10-ORC2

Genes (42): ACTR2, ADCY2, ALK, ANAPC7, ASPH, ATN1, BCL6, CACNB4, CEP70, CEP97, CHRNA7, CNOT1, ECM1, EEF2, EFNB2, EPN1, GABBR1, GNB4, HADHB, HDAC2, IGF2BP2, JUND, KEAP1, KIFC3, L3MBTL1, LARS2, MAGOH, MCM2, MRPS31, MSX2, MYBPC2, NOP56, NR2F2, PSAT1, RACGAP1, RPS6, SNRPN, TBK1, TERF2, TNNT1, TRAF2, WRN
Column: 41467_2024_50426_MOESM1_ESM.pdf-10-PLK4

Genes (42): ASAP2, CCDC8, CDC14B, CDK5RAP2, CEP164, CEP72, COL4A5, E2F4, EIF3A, EPHA5, GPC1, HADHA, HDAC11, HOXA10, HYOU1, JARID2, JPH3, KCNQ2, LCP2, LGALS3, LMO7, METTL3, MICAL3, MYH7, NLK, NR2F6, PDHB, PFDN6, PLCB3, POLR2D, PRKAA1, RAB11FIP3, RMND1, SH3GLB1, SMAD6, SND1, SP100, SPOCK3, TAF9, TRIM55, TTLL5, UNC13A
Column: 41467_2024_50426_MOESM1_ESM.pdf-11-OGT

Genes (42): AGO1, CADM1, CCT2, CCT8, CTTNBP2NL, DDX6, DRD4, EHMT2, EPHB1, FAM110B, GBE1, HTR1A, IRS4, IVNS1ABP, KCTD16, L1CAM, LAMB2, LAMC2, MAP4, MED30, MID2, MYBPH, OBSCN, OLFM2, ORC4, PDCD6IP, POLR2E, PPIB, PSMD1, PTPRF, PTPRS, RPH3AL, RPS24, SCARB2, SF3A2, SFXN1, SNTG2, STIP1, TAF6, TAP1, TRIM21, VMP1
Column: 41467_2024_50426_MOESM1_ESM.pdf-11-LINGO1

Genes (42): ACTR3, ANKRD26, ARHGEF1, ASIC3, BMPR1B, DERL1, E2F6, EPHA1, EPHA3, ERCC4, F13A1, FARSB, FKBP5, HK2, HTR2A, ITPR2, KCNIP1, LAMB1, LATS1, LDLRAP1, LIG4, MAP2K7, MED14, MED8, MFAP4, MRPS21, NUBPL, POLE, PRDX5, PRRC2A, RAB11FIP2, RPL12, RPN1, SH3GL1, SORT1, SRRM1, STARD13, TDG, TNNI3, TRAF1, UBE2A, ZC3HAV1
Column: 41467_2024_50426_MOESM1_ESM.pdf-11-APBB2

Genes (42): ABCA1, AK2, ANAPC4, ATRIP, AXIN1, BAZ1A, CCNA2, CDH9, CHN1, CNKSR2, DCTN4, DEPDC1B, DNAH10, DNAH14, DYNC1H1, EIF3B, FHL3, FOXP2, G3BP1, GABRA5, GOLGA5, HNRNPA3, HNRNPH1, IL1R2, IL1RAP, KLC1, KPNA3, LRFN1, NCKAP1, PDHA1, PLAUR, PSMD4, RAB27A, SCN5A, SLC25A4, SMARCD3, SNRPD3, SNTA1, SNTG1, SOX5, TOMM22, TUBB8
Column: 41467_2024_50426_MOESM1_ESM.pdf-11-RIMS2

Genes (42): ATF6, ATG16L1, ATP6V1A, BTC, CBY1, CCNT1, CHEK1, CHRM5, CKAP5, COL8A1, CRMP1, CYB5A, DDX17, EIF4G1, ELMO2, EPS15L1, FBLN1, GAD2, GLRB, HABP2, KCNG3, LAMA1, LAMP1, MDH2, MRPL11, MTMR2, MYO1D, OMA1, OPA1, POU5F1, RPA4, SACM1L, SAE1, SETDB1, SHROOM3, SKI, SNX6, TBXA2R, TRIP4, UBASH3B, UBE2T, UQCRC1
Column: 41467_2024_50426_MOESM1_ESM.pdf-11-CNN1

Genes (42): ARPC4, CBLN1, CLIP2, CUBN, CYP3A4, FOXG1, FRMD6, GTF2I, HGS, HSD17B10, IPO5, KIF7, KLC3, LDB2, LIN7B, MAN2A1, MBD2, MED18, NID1, NUP133, PDE1B, PLTP, POLR2C, PRKAA2, RPE, SDC2, SLC1A1, SLC25A11, SOD2, SRGAP2, SRPRB, STK3, SYN1, TIMM44, TRIM63, TSNAX, UBR1, UQCRB, UQCRC2, WDHD1, WEE1, XRCC4
Column: 41467_2024_50426_MOESM1_ESM.pdf-11-NEDD4L

Genes (42): ABCD3, ARIH1, ARPC2, BSG, C1QBP, DES, DNAJB5, EIF4B, FBL, FCGR2B, FRS2, GRM8, GTF2F2, HAUS2, ITGB1BP2, KIF2A, MRPS27, MRPS9, MTNR1A, MYBPC3, NDUFA9, NDUFV1, NEDD1, PHF20, PKD2, PLOD1, PSMD11, SCO1, SF3B2, SKAP1, SLC25A3, SMC5, SMG6, SNAP91, SOD1, SORBS2, SOSTDC1, SPTB, TGFA, TOMM20, TTF2, UGT1A8
Column: 41467_2024_50426_MOESM1_ESM.pdf-11-PAICS

Genes (42): ALG13, ANAPC5, APBB1IP, ARF1, C7, CACNG2, CDC25A, CKAP4, DMAP1, EFNB1, EPHA7, EPHB3, FNDC3B, FZD7, HAUS4, HLA-DRA, KCNG4, KCNJ6, LRPPRC, MBD3, NLGN3, PACRG, PBX2, PDIA6, PDLIM5, PMS2, PSMB9, PSMD14, RAB11FIP4, RAB27B, REST, RPLP0, RPS8, SEC13, SLC25A41, STAMBP, STX8, TNIP1, TNNI1, TUBA4A, UBE2E3, VCAM1
Column: 41467_2024_50426_MOESM1_ESM.pdf-11-TUBB2A

Genes (42): BCAN, CBFA2T2, CD247, CENPE, COG6, COL4A6, COXFA4, DNAJA1, DNMBP, ERG, FBXW8, FGFR3, FGL1, GTF2A1, HAUS6, HSPE1, IFT57, IRF1, KIF9, LDHB, MED7, MTNR1B, NAA15, NEGR1, NEXN, NOTCH4, PAXIP1, PBXIP1, PLXNA1, POLA1, RANBP2, RBM25, RGS2, RUVBL2, S100A6, SCARA3, SHC4, SUCLA2, TADA3, TAF3, TNR, U2AF2
Column: 41467_2024_50426_MOESM1_ESM.pdf-11-HIP1

Genes (42): ACVR2A, ADD1, AEBP2, AHI1, AKAP11, ANAPC2, BCL2L14, BRD8, C6, CAMSAP2, CASP7, CHCHD10, CNOT7, CREB5, DYNC1LI1, FBXO5, FOXN3, FREM2, GATA4, HAUS8, HSPA1L, IRF9, KPNA2, LOXL3, MTTP, NOTCH3, NUDT21, NUPR1, PCOLCE, PDIA3, SAP130, SGCA, SKAP2, SRGAP3, SUCLG2, SUPT16H, TAF6L, TRIP10, TTK, UBE2E1, XRN2, ZYX
Column: 41467_2024_50426_MOESM1_ESM.pdf-11-BBS9

Genes (42): AKT2, AP1M1, ARHGAP21, ATP6V0A4, C1QTNF9, CHAF1A, CLDN19, COL7A1, ECSIT, EIF4G3, ERLIN1, ERRFI1, GRM2, HSPH1, ITK, KCNV1, KLHL2, KY, LAMP2, LRP6, MCM7, MGA, MRPS15, MYO3A, MYOC, NCAPG2, NPHP1, NTNG1, PCNT, PMF1, PSMC6, PTPRU, RPS3, SMO, SNX21, SUDS3, SYNM, THBS3, TPR, TRIM11, USP10, VPS53
Column: 41467_2024_50426_MOESM1_ESM.pdf-12-TUBGCP4

Genes (42): ADAM12, CREM, CRX, DOCK5, DOCK7, EFNA4, EOGT, EYA2, GAD1, GLI1, GLI2, GRN, HCFC1, IMMP1L, JAM3, LAMA5, MAP2K2, MAS1, MCU, MMP3, MYH8, NCF2, NDUFA8, NOC2L, NPC1, PDE3A, PDZRN3, PGRMC1, PHLPP2, PROS1, PSMA3, RAP1GAP, RGS17, S1PR5, SNRPD1, SPDL1, TIE1, TMEM192, TUBGCP2, TXNDC12, UMPS, USP2
Column: 41467_2024_50426_MOESM1_ESM.pdf-12-BCAS3

Genes (42): AIFM1, AIM2, AKT3, ALOX5, BMP7, CDH15, CEP44, CFHR1, COL14A1, COPB2, DTNA, EIF3H, EIF4A1, ELMO3, FARP2, GYPB, ITGA2B, KCNA3, KHDRBS1, KHDRBS3, LGALS3BP, MAN2A2, MAP4K4, MAP7D3, MARK3, NBR1, OPRM1, PCCA, PFKFB3, PPP1R12B, PPP2R5D, PRMT3, PSG1, PXDN, RPS6KA1, SFN, SPEN, SPTLC1, SUMF1, TAP2, TTR, ZEB2
Column: 41467_2024_50426_MOESM1_ESM.pdf-12-SATB2

Genes (42): ADAMTS4, ADORA1, ADRA2A, AGAP1, ANAPC1, ASAP1, ATP2B1, CCNE1, CDCP1, CEP19, CLCA1, COLGALT2, COPG1, CRTC2, DNAJC6, EFNA3, EPN2, FBXO7, FGD4, FLT4, GABRG1, ID2, JKAMP, KIF13A, KIF5C, MAP2K3, MATK, NDUFS3, NHERF2, OGN, PDGFD, PDZD2, PIN4, POLDIP2, PTBP2, SLC25A24, SLX4, SNAP29, SNCAIP, SOS2, UBXN2B, VAMP8
Column: 41467_2024_50426_MOESM1_ESM.pdf-12-TPM4

Genes (42): ABCB10, AGR2, AGTR1, AHCYL1, APC2, BAG3, CDKN2C, CDYL, COG5, DDX23, DHX36, ESRRB, EXO1, HSD11B1, IMMT, IRF3, KCNQ4, KLC2, LAPTM4B, LPIN3, MAML3, MYO15A, NAP1L4, PCBP1, PGM5, PIP5KL1, PRIM1, RPL28, RPS6KB2, RTF1, SCN2A, SHROOM2, SKIL, SMCHD1, SRA1, SREBF1, STK39, STX6, TACC1, TOPBP1, TPGS2, ZFPL1
Column: 41467_2024_50426_MOESM1_ESM.pdf-12-EFEMP2

Genes (42): ADAMTS2, BHLHE40, CC2D2A, CPS1, CSNK1D, DDX39B, EEF1G, EFNA1, FAM9B, FEN1, GRIK3, HAUS1, IKBKE, IL17RC, JAM2, KCNMB1, KNSTRN, MED13L, MTA3, MYOT, NBEA, NDUFA3, NECAP1, NRG2, PDE3B, PPP2R2D, RABEP1, RANBP3, RPL14, RPS15, RXFP1, SCAMP1, SCN1B, SEMA3A, SNX1, SYCE1, TFDP2, TGFBR3, TRPC5, WDR6, XRCC1, ZNF263
Column: 41467_2024_50426_MOESM1_ESM.pdf-12-HTRA2

Genes (42): ARPC1B, ASIC1, ATP6V1B2, CDKL5, CHMP4C, CNOT2, DPP6, DRD1, ETS2, EYS, FKBP8, FLOT2, GBP2, GORASP2, HNRNPH2, ITGB4, KDM4A, LIMD1, LOXL2, LRPAP1, MARK1, NGFR, NR1D2, POLR2B, PPIE, PPP3CC, PRDM16, PSME3, PTBP1, PYGL, RELB, RHO, RPL11, SLC16A2, SNIP1, SPTLC2, STOM, TAF5L, TRAF5, UCHL5, USP7, YBX3
Column: 41467_2024_50426_MOESM1_ESM.pdf-12-MAFB

Genes (42): ACADVL, ARF6, BMPER, CDC23, COX6C, DCP1A, DDX20, DNAJC7, DVL1, EIF4E2, EMILIN2, FNBP1, FOXA2, GNG10, GPR25, GRK5, HCRTR1, HNRNPR, KCNJ12, KRT40, LIPH, LMBR1L, MAP1B, MAP3K7, MAPK8IP2, PCF11, PDE4A, PRKAB2, PRLR, PSMD3, RAB11FIP5, RAB1A, RB1CC1, RBFOX1, RNF8, SMOC2, STC2, STXBP3, SWAP70, TEKT1, TNS4, ZDHHC17
Column: 41467_2024_50426_MOESM1_ESM.pdf-12-PFKP

Genes (42): ABCE1, ACAD9, ARHGAP10, ARHGEF12, BAZ1B, C1QTNF2, CASQ2, COX4I1, CPE, GALNT1, GPAA1, GPC3, GRAP2, HR, KATNAL1, KCNJ10, MITF, NFASC, NUP210, PCDHA10, PCGF1, PI4KA, PRPF31, PTPN21, RARG, RASD1, RPRD2, S1PR4, SDCBP, SEC22A, SGCD, SMAD7, SMARCC2, SNAI1, SUSD4, SYT5, TFAP4, THOC5, TUFM, UBE2D1, UBXN1, WLS
Column: 41467_2024_50426_MOESM1_ESM.pdf-12-MYH2

Genes (42): ADD3, ARSG, ATIC, CDCA8, COG2, COPG2, COPS5, CYP1B1, DENND1A, DET1, DGKZ, DHX30, DOCK4, DUSP10, EMC2, GPC4, GSPT2, KDM5B, MEP1B, MTCH1, MYH6, NRIP1, PAN2, PDP1, PPFIA1, PTPN14, RAB3B, RORC, RPL9, SDHC, SEMA4C, SPP1, SRP14, TADA2B, TEC, TMEM205, TMEM33, TRIM33, UBE2D3, USH2A, VPS37C, WWC1
Column: 41467_2024_50426_MOESM1_ESM.pdf-12-EMD

Genes (42): BAG5, CALCOCO2, CASR, COLEC11, COMMD1, COPA, CYP2S1, DCAF7, EIF2S3, EPB41L2, FAT1, FBXL7, FBXO25, GLB1L2, GMPPA, IL17RD, INTS7, ITGA3, KLF11, LMX1B, MAPKAPK3, NIPBL, NQO2, NR5A2, NUP153, NUP205, OPA3, PRDX6, PRKAB1, PRMT5, PTGS2, RAB14, SACK1D, SLC17A2, SLC4A7, SOX9, SPRED1, SRSF10, SYT17, TRIM54, U2SURP, ZDHHC9
Column: 41467_2024_50426_MOESM1_ESM.pdf-13-HSPA9

Genes (42): ACSL3, APOA1, AQR, CAMLG, CCAR2, CERS2, CLEC11A, CLIP1, COLEC12, CSDE1, CSTF3, CTSD, DLX5, DTL, FOXC2, FOXP4, GET4, GJB7, GOLGA7, GPC6, GYG1, HSPA1B, KLHL20, LIG3, LIMS1, MXI1, MYL12A, MYRIP, P4HB, PCDH20, POLK, PPA2, SCLT1, SEC24C, SMARCD2, SPATA13, STXBP2, TH, TMEM237, TP53BP2, UHRF2, UNC93B1
Column: 41467_2024_50426_MOESM1_ESM.pdf-13-DNMT3B

Genes (42): ACO2, ACTL6B, ADORA2A, ANKRD1, ARPC5, BCKDHA, CAP1, CCNB1, CDK7, COCH, DAB1, DCUN1D1, DYNLT3, EDA, EDEM3, G6PD, GABARAPL1, GABRG3, GNAT3, HSF1, IPO7, KALRN, KCNA1, KCNC2, LBR, LDB3, MTCH2, MUC4, MYH7B, PLCB2, PRMT2, RPAP2, SIN3B, SLC25A13, STK38, THEM4, THSD7A, TREX1, TXK, USP4, VPS52, VWF
Column: 41467_2024_50426_MOESM1_ESM.pdf-13-CALML5

Genes (42): ABCC4, AIP, ATXN7L3, BCAP31, BDNF, CAPRIN1, CENPF, CPT1A, FOSB, GTF3C3, HDGF, HEY2, HSD17B12, IGF2BP3, ITIH2, JAGN1, LIN7C, MED6, MRRF, NDUFAF2, PAX3, PELI1, PKN2, PPP1R9B, QRFPR, RBL2, RGS1, RGS14, RNF19A, RPL23, SERBP1, SLC9A3, STIM2, STK24, TAF13, TRIM32, TSG101, TUBB4A, UBQLN2, UBR3, UROD, ZNF638
Column: 41467_2024_50426_MOESM1_ESM.pdf-13-COL20A1

Genes (42): ADCY3, ALPP, ATP2A3, BECN1, C8B, CCDC88A, COL4A1, DRC4, EEF1B2, ERAP1, FGG, GABRA2, GALNT11, GNAZ, HMOX1, KIF22, LAMTOR2, LINGO2, LRIG1, MGST3, MTMR6, NEK7, NFIB, NUP155, PCDHA3, PIK3C3, PINK1, PLS3, POGZ, RASSF1, RBM3, SCN4B, SPECC1L, SRSF3, ST7, STT3B, THOC2, TRAK1, TTC3, UBXN2A, WIPF1, WNK1
Column: 41467_2024_50426_MOESM1_ESM.pdf-13-RRBP1

Genes (42): AIMP1, ATP1B3, CCP110, CD55, CDA, DKK3, DNAJC10, DRD3, EHD4, GART, GJB1, HOXD13, IL16, IMPDH2, KIF3C, KPNA1, LPCAT1, LTV1, MYL9, NOP2, OGG1, ORC1, RAB3IP, RALY, RGS16, RGS4, RIT2, RNF123, RPL31, S1PR2, SLC25A19, SLC35A3, SLC39A8, SLC7A5, SNRPB, SS18L1, TNNT2, TONSL, TUBGCP3, UBTF, VGLL3, ZFYVE27
Column: 41467_2024_50426_MOESM1_ESM.pdf-13-RCC2

Genes (42): ABLIM2, ACACA, AFF3, AGK, APLP2, ARHGEF11, ATP2B4, CCSAP, CNOT12, CPSF3, DYRK2, EID3, GNB3, GTF3C4, HNF4G, ITGA6, KCNMB2, KLHL1, KTN1, LYST, MECP2, NAGPA, NAV2, NPAT, NRP2, NXF1, OXCT1, PCBD1, PEX19, PRMT6, SDC4, SLC2A12, SPAG16, SPATA18, SRSF11, TANK, TMTC3, TNS3, TOM1L1, TSC22D1, WDR77, XPO6
Column: 41467_2024_50426_MOESM1_ESM.pdf-13-NETO2

Genes (42): AARS2, ARHGAP24, BABAM1, CC2D1A, CDH3, CDH6, COX5B, DEGS1, DNM1L, DPYSL3, ELP2, EPB42, EXTL3, FBXO45, GABRA6, GPRASP1, HNF1B, ITGA2, JMJD1C, KCNS3, KMT2E, MEN1, MILR1, MOV10, NAALADL2, NDRG1, OSMR, PCDHGB1, PITX2, PLCB4, POLE3, PPP1R15A, SEMA5A, STAT4, TK1, TLE4, TLN2, TMTC4, TULP1, UBAC1, VTI1A, WDFY3
Column: 41467_2024_50426_MOESM1_ESM.pdf-13-C8A

Genes (42): ARC, ATPAF1, BAG1, CACNA1H, CSTF2, CYCS, DSE, ENC1, FGB, GCDH, GDPD5, HCRTR2, IARS2, IFT20, IPO11, KCNH2, KIDINS220, LAP3, LPXN, MAB21L2, MAPK8IP3, NAP1L1, NBEAL2, NCS1, PAX6, PBRM1, PCK2, PES1, PKNOX2, PPP5C, ROCK2, RPN2, SGCB, SMG7, SOCS3, SOCS6, SORL1, SPTBN4, STARD7, TCF20, TSHB, UCHL1
Column: 41467_2024_50426_MOESM1_ESM.pdf-13-RAB35

Genes (42): ANKRD2, ARL4A, CEACAM21, CHD1L, CRBN, CROCC, CTDP1, EBF1, FARP1, GAS7, GLUL, GTF3C5, KCNJ2, KIRREL3, LEMD3, MAP7, MEAF6, MED12L, MICU1, MKNK1, MMS22L, MYO1B, NEK2, NEK9, P4HA1, PCDHGB4, PIK3C2B, PKP3, PTGES3, PTPRH, RALA, RBFOX2, RBM45, RGS3, RTN4IP1, SETD7, SKA3, SORD, TACC2, TCF7, TEAD4, TLK2
Column: 41467_2024_50426_MOESM1_ESM.pdf-13-NDUFS5

Genes (18): CDH10, CIAO1, COX5A, DIAPH1, DYNLRB1, LRRCC1, MZT2B, PCDHGC3, PPP1R9A, PTPN3, RGMB, SEC62, TAF7, TDRD7, TRADD, TRAK2, TTBK1, VPS18
Column: 41467_2024_50426_MOESM1_ESM.pdf-14-COL2A1

Genes (18): ARF5, CD79B, CREB3, DNAJB6, DYNLT1, LAMA3, LMNB2, PEBP1, PHF1, PNKP, RECQL4, RGS5, S1PR1, STX7, SV2A, TIMM50, WASF2, WIPI2
Column: 41467_2024_50426_MOESM1_ESM.pdf-14-TAF15

Genes (18): ABCA3, ADRA1B, CCHCR1, CCNC, CHD7, CLTA, CUL4A, F11R, IL31RA, LCA5, METTL14, MSH5, MTF2, OLFM3, RAC2, RGS20, SRSF7, USP19
Column: 41467_2024_50426_MOESM1_ESM.pdf-14-ANKS1A

Genes (18): ATF6B, BRD2, CKMT1A, FAM110A, FOXD3, FSTL1, GIT1, HMG20A, HOXC8, MYH14, MYOF, NTN4, PIK3C2A, PRPF19, SPARC, SUFU, THRAP3, TRIP6
Column: 41467_2024_50426_MOESM1_ESM.pdf-14-JAKMIP2

Genes (18): ANKRA2, B3GAT3, BCHE, C3orf52, CTPS2, ELOVL5, GRK6, IL20RA, INCA1, IQGAP2, ITGA8, KRT9, NAT10, NCSTN, NUP54, PA2G4, POC1A, SKA1
Column: 41467_2024_50426_MOESM1_ESM.pdf-14-CD28

Genes (18): ANKRD46, CLCN3, CRTAC1, DDX42, DHCR24, DNAJC5, EPN3, EXOC5, FOXK2, HGF, KCTD3, LGALS8, PARK7, PKN3, RGS10, SLC6A3, SYT6, USO1
Column: 41467_2024_50426_MOESM1_ESM.pdf-14-SLAIN2

Paper: PMC11252405 (part 1 of 4)
